Paper: PMC9562462
Gene lists read by software from the paper's tables and supplementary files (Rummagene). Names were converted to human gene symbols, whatever the organism studied; row order is not kept.

Column: DataSheet_2.xlsx-methylation_DEGs-gene
Caption: in lung cancer patients ( Figures 3A–D , Supplementary Figures 3 , 4 and **Table S2**)  Click here for additional data file
Genes (220): NMB, PADI2, RYR2, SFRP5, KCNK1, PDE4B, MMP17, GATA6, ABCA3, PLXDC2, MGRN1, EMILIN2, RCSD1, PTGDR, PIK3R6, COL25A1, C11orf21, ANK2, P4HB, C1QL2, ERBB4, PCDH9, FLRT2, GPM6A, CAMK2B, GDF10, EDNRB, CSGALNACT1, BASP1, NEGR1, B3GALNT1, SURF6, FCRL5, KRT222, IQGAP2, ZNF16, MGMT, ZNF667, CAMK4, COL14A1, NBEA, GAS2, HPCAL1, WIPF1, SPATA16, SFRP1, RGS7, FBLN2, IL23R, MOGAT3, GRID2, VSTM4, SLITRK3, ARHGEF4, PKIA, ITPKA, RECQL5, EXOC6B, CLDN14, ANKRD7, BRINP2, GALNTL6, DOCK10, BCL11B, TAP2, UNC5A, PLEKHH3, WDFY4, ITGB4, PFKP, SPRN, WNT3A, SCNN1D, MUC2, PACS2, RXRG, APOC3, TXNDC8, TCF25, COL23A1, LTBP1, MC1R, SLC15A3, PDE10A, PTPRT, SPON1, STRA6, FMN2, TRIM2, DENND3, ESRRG, NID2, PPM1L, GRIA1, VANGL2, NEURL4, OR5AC2, STAP2, PLA2G4A, OSBPL6, ZNF329, NMNAT2, CWH43, SCYL3, CYGB, BMP5, MAPT, NGEF, CADM2, RAET1L, SSTR1, ZNF486, RUNDC3A, VIPR2, NYAP1, LIN7A, ADCY1, TP53AIP1, PPFIA2, ALKAL1, NRG2, GALNT17, GLB1L3, BIRC5, ACVR1B, PMP22, LRRC4B, FAM110B, PTPRN2, TYW2, ANK1, RSPO4, FZD7, APCDD1, FAM124A, LAMA4, CALML6, SRRM3, SLC12A6, TBXT, KLHL29, PLCH2, GLDN, GFUS, SBNO2, ASB17, SCN3B, PDGFB, S100A16, CLASP2, AMPH, ELMO1, CLDN5, SGIP1, FSTL5, PEX5L, PKNOX2, ANTXRL, IGSF8, NDRG4, SOX11, PKIB, SACK1B, GMDS, EPHA6, ANKRD33B, FBF1, AXDND1, KCNQ4, DPYS, PTPRR, IMMP2L, CHPF2, MAGI2, EFCAB10, HMCN1, GULP1, TTLL10, FAAP20, SLC35F3, SLC25A22, FOXF2, CAMTA1, ENOX1, FBXO21, PCDHA7, ALX4, PPP2R2B, ROBO1, DOT1L, ZBBX, TMEM45A, ALX1, PPARG, CHRNA1, IL1R2, ANGPT1, VILL, CDHR1, TNFRSF4, SDHAF1, UNC5C, SLC27A6, BMP7, KDM2B, DSCAM, SCN9A, WDR86, ADAM12, NLGN1, NME8, STXBP2, TAMALIN, RIIAD1, BRD4, IKZF1, SORCS1, KCND2, TADA2A, SOST

Column: DataSheet_2.xlsx-mRNA_DEG-gene
Caption: in lung cancer patients ( Figures 3A–D , Supplementary Figures 3 , 4 and **Table S2**)  Click here for additional data file
Genes (1287): AFF3, NCAPD3, PSMG3, C1orf87, HJURP, CACNA2D2, IL36RN, IQGAP3, NSG1, FAM133A, YKT6, YEATS2, H2BC17, UNC45B, UQCC3, ATP13A3, TARS1, NDC1, CREBRF, CLEC1A, MRPL36, TPSB2, ANKHD1-EIF4EBP3, NTN4, LMO2, TLR3, PBK, QPRT, HSD17B4, HNMT, PLLP, SGCA, GAS6, ATAD5, CMSS1, HROB, LAMP3, TDRKH, MGLL, DPP6, UHRF1, ERBB4, FTCD, KANK3, ARHGAP24, RAD54B, RBPMS, DUSP9, LRRK2, ARHGEF39, PLAAT1, AURKA, CD82, CCNB1, FOLR1, MAMSTR, MYOCD, SFRP5, PPP1R1B, GPR146, HP, SEMA5B, CHEK1, LAMA2, ABLIM3, CENPO, PLXNA2, RCC1, KIF4A, FOXD3, GHR, ARHGAP44, CENPE, GPR12, NEIL3, BMP2, ITGA8, CCDC138, CTPS1, OTX1, GPSM2, CARD16, RNF145, WDR53, MIS18A, P3H4, CA2, HMMR, RTN4RL1, PRR11, ARHGAP11B, CDK16, CGAS, SUV39H1, MCM10, IGIP, RPS27L, MAST2, MUSK, MYOC, FAM24B, NDUFS6, PDIA4, TBX5, MEOX1, CENPW, KCNJ15, GFRA1, HMCN1, GINS4, BMX, FGD5, DONSON, VSIG2, XPO5, HILPDA, MYO5C, TSC22D1, GNGT1, CYB5A, CDC6, CCNP, CRY2, GINS3, DSCC1, ARHGDIB, DNMT3A, ENTPD3, UNG, PTGFR, RMI2, SH2D3C, CEP85, AUNIP, FMO2, CMA1, HPSE2, RIC3, PACRG, THSD1, PTGDR2, RORB, FANCG, CLEC9A, PTN, H1-4, CLDN2, NUP85, CEACAM8, KCNMB3, H3C2, IFRD1, MYO19, TRIP13, PAXIP1, DKK2, C1QTNF7, MAST4, CD34, TESMIN, ANKFN1, ACKR1, GFRA2, MTFR2, HLF, CDC7, EPHB6, CHAF1B, C8orf34, H2AX, CNTN3, FAM162B, MAPK10, KLHL5, AQP11, TRPV6, TMPRSS9, CHAF1A, LMNB2, DNAAF5, RAD54L, CD1C, FBLN5, WASF1, MCM8, KLF2, SYNPO, IVD, SHCBP1, EPHX2, KIF3C, FRY, VILL, CCDC141, NRTN, KIF11, BLM, POP7, S1PR1, SLC22A3, PARP2, FGF21, NRGN, CDCA4, XRCC3, ERVFRD-1, RASSF2, CD40LG, NSD2, SPDL1, CTDSPL, RSRC1, DSN1, CCNF, PCDHGB7, TMEM220, AHCYL2, SATB1, GCSAML, RBM28, ARID3A, DNAH9, PTCH1, CCNB2, GSN, DRAM1, ROBO2, SLIT3, PRSS12, GREM1, MND1, TMEM163, F13A1, FANCB, C7, SFTPA1, NCAPH, DLC1, EFCAB6, TBX4, CFAP90, FANCD2, SEC14L3, MYOM2, MYADML2, PLA2G10, RBMS3, CA3, CFTR, PFDN4, PKMYT1, ITIH5, RAD51AP1, NWD1, GTSE1, CYFIP2, EFNB2, NFIX, CPA3, UBA7, PIP5K1B, NTNG1, CST5, CYP2U1, ZNF385D, HLA-DRB1, GABRA3, KIF18B, TNS1, NEXMIF, EMP2, HHIP, YDJC, HCN4, P2RY12, GPR158, NUDT1, SFTPC, CCDC69, CCR6, ITPR1, KIF15, HLA-DPB1, HASPIN, HLA-DOA, E2F7, KLF9, PRSS50, RS1, PAFAH1B3, CAV3, MT1H, TTLL4, TBC1D31, DIRAS3, DCAF13, TRIB3, VWA5A, GINS1, RFC2, PAK1IP1, MKI67, C3, SUN3, GYPE, DUOX2, PTPRD, ZNF536, ADRB2, RPL3, SNX25, ASPM, FBXO45, SLC16A11, XPC, KNDC1, EDN3, CKS1B, PTPN13, SELENBP1, MRPL12, ARTN, CFAP221, MAGEE2, PSMD12, ARHGEF15, ADAMTSL3, VAMP2, CDC25A, LIN28B, SEMA5A, CENPF, PTCD1, PHACTR1, SOX12, HAS3, ZNF366, BRME1, ARC, PLA2G1B, ERN2, RNFT2, ADGRG2, CENPI, ZNF695, PRDM16, KLHL29, MSRA, ATP1A2, DUS4L, GFI1B, HPGD, CCDC137, CNIH2, UBE2C, DNMT1, STEAP3, SCARF1, TENT4A, DTL, ZBTB16, LY86, CCL13, SH3RF2, ASNS, LEFTY2, RXRG, AGBL1, SIM1, EDNRB, TNS2, AGRP, PARPBP, DUSP1, WDR62, CENPN, XRCC2, PCSK5, DNAH7, HLA-DRA, PLPPR4, KIF1C, SPC24, ABCA6, CORO2B, HAUS5, VWF, C1QL4, LRR1, HSF2BP, ITGA9, SPINDOC, STARD8, OIP5, NEMP1, HCN3, KIF4B, ZFP2, INCENP, SLC5A6, TBX2, BRAF, PNPT1, MIX23, CDK15, INSYN1, ANGPT1, CCHCR1, DLL3, MEIOC, TDRD3, LURAP1, CENPK, TAF6, ALG8, ANOS1, MAB21L1, SCN4B, PCCA, NPR1, KIF18A, CCDC167, ERCC6L, TMEM106C, SLC39A8, LIMD1, YBX2, TTK, CLEC3B, ZYG11A, KIF24, SNURF, CABCOCO1, RGCC, TMEM237, MSH2, SLIT2, ST6GALNAC4, TNFSF13, CFAP95, TEF, KLF13, PIGR, TBC1D7, CTSE, SP8, WDR45B, NUP155, MTHFD2, MAP6D1, LGI3, CDKN3, ALYREF, SFTPD, PLD4, CDCA2, CCDC13, PRC1, TMEM132D, SPATA18, ZBTB47, CLEC4F, MTBP, CFI, NMU, KIF23, CHTF18, VEGFD, SPC25, PDE4C, KNTC1, FAAP24, CAD, SRL, RNASEH2A, THOC1, SPARCL1, TUBA1C, MTARC2, RHEBL1, PIP5K1A, PLEKHG6, RUMY4, TOMM40L, THBD, KIAA0040, NR2E1, RASGRP4, ANGPTL5, EIF3B, TSLP, CELF2, ATOH7, AGO2, AKAP13, TTYH1, BYSL, MTMR10, FOS, CCNG1, GRIN2A, BRIP1, KIF2C, PSMC3IP, CKAP2, KIF20B, PRR19, NIPAL3, HPDL, ANLN, CHIA, LSAMP, NDNF, ETV1, PPAT, NATD1, ARHGEF2, ABCA8, INTS8, FOXO1, CYBRD1, SOHLH1, NOSTRIN, ITM2B, ARHGAP31, MID1IP1, SLC5A9, ARHGAP11A, SELENOP, RHOJ, HIGD1B, ROBO4, TIGD7, RMDN2, DBF4, ALG3, LDLRAD4, ART4, BTG2, SECISBP2L, CKAP2L, POC1A, CSE1L, SP9, FEN1, GPC2, ADAM17, SAPCD2, TAL1, ELOVL4, NCAPG, TMPO, ORC6, C6, ST6GALNAC6, LMNB1, RAC3, RILP, NUF2, NR3C2, YES1, CD44, TCF19, ZNF367, SKA3, OTUD7A, GMPS, FCGRT, GRIA1, BORA, PEBP4, PECAM1, DTWD2, ZBTB7C, TRIM22, CD1B, TOP2A, RHEB, KCND3, GEN1, CDC45, MEX3A, FXYD1, PCDH17, ACAA1, DTYMK, TPPP3, FOXF1, LRRC52, CPED1, C17orf58, KCNA5, FKBP10, CSH2, TPSAB1, THSD7B, BRI3BP, ADH1A, CLK4, FAM111B, SFTPA2, PPME1, SEMA6D, MCM6, ADRB3, RUMY1, MARCHF6, KPNA2, FAM13C, ZCCHC24, SGO1, GDF10, EEF1A1, BIRC5, ITM2A, FOXA2, TAFA2, ZBTB35, NTRK3, PRELID3A, KANK2, A2M, ERG, SYNE1, MSH6, MYH11, DRC3, FOXI2, SOCS2, CENPL, EIF2AK1, FAM110D, TLR2, BUB1B, KNL1, ZP3, DLGAP5, ENG, MYCT1, C4BPA, PCLAF, CDH18, SYCE2, SLC34A2, MASTL, RFC5, MMP28, SEC61A2, SLC25A13, GINS2, TFG, CMTM5, CNR1, TICRR, GMPR, CNGB3, HPR, TPT1, HSD17B11, KIF14, EIF4E3, TBC1D2, MACROD2, FAM107A, C5orf22, SELP, SKA1, TMEM65, SPRY2, SLC5A12, EDA2R, HLA-DQB2, CCNE2, TMEM243, GKN2, RHBG, ABCC6, PLAC9, COL6A6, MSTO1, S100B, MYBL1, RBL1, SPINK5, PALMD, MMS22L, SPEM2, MAP6, FCER1A, PSAT1, NUSAP1, MEST, NADK2, LTA4H, PCSK9, CHI3L2, OR51E1, SNX30, HSPB7, CX3CR1, PLA2G4F, CHEK2, KCNQ1, SCNN1G, CSAG2, SLPI, ACADL, NKAPL, BCL2L12, PCDH20, KBTBD11, NDC80, ZNF214, JAM2, TMEM79, CDH20, P2RY14, SPTLC3, AQP4, PIMREG, NEU1, PDLIM2, GCOM1, LGR6, LDHC, DDIAS, SCTR, MAGEA6, CIP2A, PTK2B, MYBL2, TOPBP1, KLC3, WNK3, FIRRM, RFC3, CD207, PRAME, ECT2, MCC, PSRC1, SORCS2, ALPL, CLEC14A, TMEM232, NEK2, AADAC, ECE2, PAICS, SLC29A4, USP35, AURKB, ADCY2, ADH1B, CASQ2, HMGB2, SLC36A4, MMRN1, CEP57L1, SKA2, CYP4B1, LRRC18, ODAM, CYYR1, DNMT3B, CYB5D2, EMCN, EIF4EBP1, NASP, TUFT1, CALCRL, CYSLTR1, SLC12A8, PCNA, EZH2, MCM7, DUOXA1, IGF2BP3, HPGDS, CSAG1, SCGB1A1, BUB1, RDM1, KLHL31, LCN6, GNG7, RUMY2, JPH4, RIPOR2, KIF22, FOXK2, TMEM204, PRDM6, DDIT3, CCDC150, PCDH15, MEGF11, HSPB8, C10orf95, CCNE1, DNASE1L2, LRRC36, SMG5, SLFNL1, TYMS, SCGB3A2, RRM2B, FAM3D, DRD1, PAQR5, IRX6, ROS1, H2AC17, GPR137C, PEG3, GJB1, FBXO5, NUP42, SCGB3A1, SFTPB, DDX39A, E2F2, F11, TIGD3, ZWINT, RPL39L, SMARCA2, VPS72, ANP32E, TMEM37, OPCML, IRX1, EFNB1, ZNF26, CD59, GPM6B, SLC46A2, BRIX1, PYCR1, RASSF5, SUSD2, MAGEA3, ESPL1, TACC1, DCUN1D5, TPX2, MAD2L2, CCT5, UST, RILPL2, CDCA8, SPAG5, LRRC1, RAI2, CALCOCO1, AGTR2, ADGRF5, PLEKHA8, NECAB1, ALDH2, ARRDC3, C10orf105, GPR19, FAT4, NUP210, HR, CENPM, MASP1, SMAD6, RASGRF1, KIFC1, CELSR3, ESAM, HLTF, ACOX2, ZNF385B, CDC20, DUOX1, PALD1, POLE2, SPRY4, DENND6B, SHROOM4, STMN1, CTSG, VSTM4, NPC2, CIMIP1, ANGPTL7, CENPQ, NPDC1, TRMT9B, SHE, FOLR2, LRRC31, GANC, CIRBP, RSPO2, VIPR1, NCAPG2, TRAIP, PSPH, TGFBR2, GRID1, FHL1, CABLES2, RGS22, MGP, NSUN2, SLC8A3, RNASE1, KLRB1, SIAE, SUV39H2, SLC35A2, ANKLE1, ABCA10, FBXO43, SNRPA1, PIK3R1, ADAMTS8, PDZD2, ADHFE1, NME5, ADIRF, RANBP1, HELLS, AOC3, ATAD3A, MCM4, TUBG1, CCNA2, DNA2, POLA2, GSTM5, SLC24A4, KCNG3, MEF2C, E2F1, XYLB, ABI3BP, SHH, GET4, RCOR2, DROSHA, DMBT1, CDCA5, ZFP36, LRRN3, TIMELESS, INMT, SIGLEC6, DIPK2B, CDT1, GPM6A, CCNDBP1, CLXN, JAML, RRM2, GATA6, TSPAN8, PGR, CGNL1, CFD, STIL, FKBP4, RAD9A, PTPRT, TACC3, CEP72, WDHD1, STING1, CLIC3, SELENOI, CDK4, HOXA1, BOLA2, LDB2, TNNI3K, MAST1, PXMP4, FIGNL1, CBX7, MCM2, MAGEC2, RND2, BTG1, RACGAP1, CASR, RXFP1, POLD2, SNTN, ATAD2, DBF4B, FAM171A2, FCHO2, C5orf34, IGF2BP1, RERG, IL33, FAM216B, PRG4, STK31, TEKT1, PFN2, TOP6BL, TROAP, THG1L, PTCHD4, SHOX2, RHEX, NEGR1, DLX6, ELN, TEDC2, APOM, SMUG1, RPA3, TMEM87A, NAPSA, SOX7, FASTKD4, TLE4, CDC25C, PLCXD3, COX4I2, CCT6A, ACRV1, HSD17B2, LTC4S, CKS2, CD1E, SGO2, KRT27, ARHGAP6, FGFBP2, PIF1, MAGEA2, ZBTB4, CEP55, CAVIN1, B3GALT2, PCDH1, PDRG1, C1orf21, ELANE, TRIM61, SCARA5, CBS, MRPL47, RGS13, DHCR7, MC5R, ZBTB10, CDH24, PREX2, XPOT, TNXB, CPSF4, EIF2AK2, TMT1A, UBLCP1, CD300LG, DUOXA2, POLQ, NAT9, CLDN5, LUZP2, SRPX, SACK1D, WIF1, ADAMTS20, SLC27A1, JADE2, GBX2, GPIHBP1, GPER1, MECOM, P3H2, STAC, GJC2, MRC1, RETN, MS4A2, SCNM1, RECQL4, BRSK1, CCL23, UBE2T, DEPDC1, OGN, RAMP3, FOXA1, FBXO15, DIAPH3, EME1, AK1, GGT6, POU4F1, PTPRB, CDK1, MED10, MPP2, THRB, TONSL, RHOBTB2, CCL14, CDK2, GMNN, WDR76, TMEM100, C16orf89, CHORDC1, PIK3IP1, LRRC14B, TCF21, RNASE4, FAM167A, ACTL6A, MAMDC2, ABCA3, TK1, LIG3, DNAH14, C12orf56, HLA-DMA, RNF180, ASF1B, CHRDL1, ITIH3, RABL2B, MTX1, MFNG, CTSH, SLC18A2, BTNL9, SEPTIN4, PKNOX2, CASP12, FBLN7, CD302, SGK1, KIF20A, RFC4, EXO1, TMEM132C, SKP2, FLI1, PMP22, RAD51, CHRM1, KAT2B, SLC14A1, SNED1, CABYR, ZGRF1, FOXM1, SASS6, CENPU, SLC26A9, LANCL3, ADGRB3, LARGE1, MAD2L1, CENPA, COLEC12, E2F8, CD93, EFCC1, ADRA1A, CCDC170, CITED2, DEPDC1B, KCNK17, SYNGR4, CTSV, ORC1, CLDN18, AQP1, SCML2, TXNIP, PLK4, PACSIN1, ECRG4, LSG1, AGER, CYSTM1, PLK1, CBARP, DNAJB11, FANCI, NME1, BRCA1, FANCA, ESCO2, CDH5, ASPA, CFAP58, CD81, F8, ATP1A1, FHL5, BRCA2, TIE1, CALU, PFN4, GPR37L1, PSMD11, C4orf46, ARHGEF6, FCER2, TSPAN1, DYNLRB2, TPK1, NUP205, ANGPTL1, RCBTB2, POLE, REPS2, PLAC1, PTPRM, SPN, ACADSB, AQP5, ALKAL2, C9orf152, HMGA1, DDX55, PNMA2, GRIN2D, RCAN2, SUZ12, H2AZ1, INKA1, GPA33, VRK1, CD1A, CAVIN2, PEAR1, NCAPD2, MELK, CAT, NDUFAF1, CLSPN, PIWIL3, UBE2S, DDN, ZNF280A, TCF4, CST3, SNTG2, SCN7A, CSAG3, SEPTIN3, LTF, SMC1B, CYP3A7, TEK, RHOBTB3, AP5Z1, IGSF9, FOXF2, CD74, SLC50A1, TLR5, ZNF423, OLFML1, TUBA4B, CCDC152, ATP1B2, PRIM1, CACHD1, RFTN1, DPYSL2, MFAP4, ECSCR, PRX, CDCA3, GHRL, MEOX2, ARL6IP6, SLC25A10, GGTA1, GAPT, KIAA0408, FOXE1, LAGE3

Column: DataSheet_3.xlsx-feature_cox-feature; DataSheet_3.xlsx-feature_cox-features
Caption: ( Figure 4A ). Their corresponding LASSO coefficients are displayed in Figure 4 ( **Supplementary Table S3**)  Click here for additional data file
Genes (1282): P3H4, STK31, C16orf89, CD93, RFC4, GMNN, LRRC14B, POC1A, F13A1, RASSF2, ABCA8, TEKT1, CDK2, TIGD7, CBX7, PDZD2, TRIM22, CX3CR1, PHACTR1, KLC3, LTC4S, CHRDL1, CYP3A7, CGAS, RASGRF1, MTARC2, CASQ2, DCAF13, TMEM87A, GPR158, TMEM232, PYCR1, STIL, HSD17B2, ITGA9, PRIM1, TMEM106C, SLC39A8, CYSTM1, HSPB7, PTCH1, FOXI2, ARHGEF2, PRDM16, PRR11, TTLL4, RMI2, PALMD, ENTPD3, RHEX, NUP210, NMU, CENPN, ARHGDIB, RBMS3, THSD1, MTMR10, PIK3IP1, EIF4EBP1, MFAP4, LRRC36, CALCOCO1, DNAJB11, ZNF367, OTX1, CCT6A, ANOS1, CBS, ELOVL4, C5orf34, FOS, KPNA2, SHCBP1, CCL23, NTNG1, NEU1, KIF14, GAS6, TNS1, GEN1, HMMR, TLR3, ROS1, KCNMB3, BRIX1, VILL, UBE2C, PEAR1, MEF2C, UNC45B, GFI1B, CITED2, ART4, SGK1, MEOX2, PKNOX2, DBF4B, RUMY4, KAT2B, CCNA2, MFNG, ARHGAP31, TRAIP, CASR, HPSE2, ALPL, TMEM204, SLC22A3, RAD54L, TGFBR2, AKAP13, MAMSTR, RASSF5, DNAH9, DTWD2, SLFNL1, ARHGAP11B, FKBP10, NTN4, UBLCP1, TK1, NTRK3, PTK2B, ATP1A2, SGO2, FAM162B, RPL39L, CGNL1, KIF24, VAMP2, KANK3, CDH5, HPGDS, ZBTB10, MAGEC2, MCM6, GATA6, TEK, SFRP5, MAGEA3, NAPSA, DDIAS, BCL2L12, PRDM6, HLF, DIPK2B, FBLN5, GPR146, CSH2, PSAT1, SP9, PTPRM, MECOM, HIGD1B, REPS2, VPS72, ITM2A, JPH4, CDC6, NUP85, MSH6, CTDSPL, TICRR, IRX6, DRC3, CCL13, AQP1, DUOXA1, SLC34A2, TCF19, PIWIL3, CTPS1, MCM2, CDCA4, SCML2, HELLS, CYP4B1, E2F1, PARP2, ADGRG2, SMUG1, NCAPG, PAQR5, BUB1, SLC12A8, EFNB2, DRAM1, DUOX1, MEIOC, SLIT3, AOC3, SCNM1, TMEM100, GABRA3, SLC46A2, C10orf105, TAFA2, E2F8, KLF13, MUSK, XYLB, CBARP, SEC14L3, SYNGR4, PLEKHA8, XPOT, KIF23, ANGPTL7, MRC1, C4orf46, KBTBD11, ERVFRD-1, POU4F1, BIRC5, RCAN2, GFRA2, CKS2, TUBA4B, PCSK5, CCNG1, PNPT1, GMPR, FIRRM, ADRA1A, GGTA1, GET4, AFF3, ESPL1, RAMP3, CENPO, SP8, RXFP1, CENPW, CPED1, ADHFE1, LSAMP, MYADML2, PTN, UBE2S, CCR6, UQCC3, HAUS5, DROSHA, CABCOCO1, GCSAML, MARCHF6, CD207, CENPF, CAT, FANCI, ACKR1, CA2, CFTR, PLAAT1, CAVIN1, ANLN, CELF2, SRPX, GSTM5, RORB, RTN4RL1, KCNQ1, BRI3BP, DNA2, SOX12, ARL6IP6, ECE2, AK1, RAD9A, RAD51, SPC25, PRC1, RHEBL1, CHIA, ASNS, MKI67, MAPK10, AQP5, BOLA2, TSC22D1, TBC1D31, WDHD1, PTGDR2, CAV3, GRIN2D, NR2E1, CHAF1A, SMG5, XRCC3, GNGT1, ASPA, BRME1, WDR76, LEFTY2, ECRG4, CDK1, MCM4, ZYG11A, EDN3, ECT2, H2AX, CDK16, MRPL47, AGO2, TBX5, ORC6, SLC26A9, IQGAP3, C5orf22, FBXO5, CFAP95, FOLR1, NUP42, RCOR2, EIF3B, HROB, MC5R, TAL1, CCDC150, HSF2BP, OIP5, RGS13, DPYSL2, KIF20A, CEP72, B3GALT2, H1-4, TMEM220, SPRY2, ANP32E, OPCML, SLC5A9, NECAB1, DEPDC1B, MPP2, DDIT3, PFN4, ANKLE1, FAM216B, FOXA1, BTG1, GCOM1, SCGB3A1, SUSD2, KIF18B, MSRA, VRK1, RFC5, TRIM61, UBE2T, CD40LG, POLA2, CYP2U1, GMPS, FKBP4, GSN, MIX23, BMP2, NPDC1, CCNB2, CSAG3, NPR1, LY86, KIAA0040, ATP13A3, KCNJ15, PTPRT, PXMP4, ACAA1, CHTF18, DCUN1D5, SHOX2, MELK, FRY, H2AZ1, FAM24B, LAMA2, RHEB, PTPN13, TNS2, YDJC, NR3C2, TMEM79, CLEC3B, DNASE1L2, DYNLRB2, DLL3, YES1, SEMA5B, YBX2, NCAPD3, RIC3, CLDN5, SLC27A1, ITM2B, SNX30, CMA1, PECAM1, TFG, FOXM1, GRIA1, RETN, RPS27L, IL36RN, TMEM163, PPP1R1B, SAPCD2, GPM6A, PEBP4, HILPDA, PIGR, FGD5, CD302, ADIRF, CDC25A, SYNPO, ADRB3, CLEC4F, CCNE1, NIPAL3, KIAA0408, SLC16A11, LRR1, PRAME, ARHGEF6, NUF2, PCDH15, CHI3L2, TEDC2, LDLRAD4, ATP1B2, HASPIN, ORC1, TMEM243, ANGPTL1, ZNF26, ZNF423, RXRG, TMT1A, KLHL29, CD82, BRAF, RSRC1, GRID1, SPINK5, PRX, LAMP3, NKAPL, SKA2, MEOX1, SUZ12, ADGRF5, CYFIP2, ERG, SLC35A2, NEK2, ATAD2, LURAP1, PRSS50, CIRBP, CDC25C, PTPRB, RECQL4, TOP6BL, KIF4B, SLC29A4, SNTG2, GKN2, NAT9, SLC36A4, FAM133A, EZH2, CD81, SLC50A1, ASPM, CYYR1, CPA3, GRIN2A, MIS18A, SFTPC, GPR12, RRM2, FTCD, PSMD11, PLAC9, C1orf21, TTK, FOXE1, ZNF536, SHROOM4, ESCO2, GINS3, MYOM2, GHRL, LRRC52, SPAG5, DHCR7, CLDN2, C1QL4, FAM3D, SFTPB, KIF1C, MAD2L2, DTYMK, KRT27, RCBTB2, S1PR1, ZP3, GTSE1, RNASE4, RUMY1, RNF145, GGT6, NME1, POLD2, LAGE3, CAVIN2, SNED1, SELP, CDCA2, AGER, CNIH2, CHEK1, PLAC1, KLHL5, MMP28, LRRN3, TENT4A, PIP5K1A, SH2D3C, CLEC1A, TNNI3K, AGTR2, ZFP2, A2M, KANK2, RHOBTB3, CDK15, CDC20, ARHGEF39, CACHD1, PACRG, CMTM5, CABLES2, BRSK1, DBF4, CENPE, SPDL1, TRIB3, TMEM132D, DDN, ABCA3, MYOC, ALG3, THSD7B, DLX6, SCARF1, KIF3C, RSPO2, ADH1A, PCDH17, RACGAP1, LRRC1, ZNF385D, TPK1, ADAMTS8, MGP, NUP205, CORO2B, LRRC31, HLTF, CCNF, S100B, SNX25, LUZP2, POP7, GINS4, TESMIN, STING1, EEF1A1, MSH2, CSAG2, PSMG3, PLLP, SHH, LCN6, UBA7, H2BC17, AGRP, OLFML1, FCER1A, RCC1, ZBTB35, PPME1, AHCYL2, LMNB1, AUNIP, ROBO2, CST3, TBC1D2, ABI3BP, RPL3, NCAPG2, PRSS12, VSIG2, PLK4, BTG2, IGSF9, OR51E1, RND2, LGI3, SUV39H1, NDC80, MAGEA2, AQP11, FAT4, RHOJ, SIM1, SKA1, HAS3, ALKAL2, TMEM65, AADAC, CFAP90, KNDC1, SMC1B, SFTPA2, MAB21L1, DTL, COL6A6, SLC5A6, FOXK2, ADH1B, P3H2, ATOH7, RBL1, MAMDC2, TDRD3, EIF2AK2, MEX3A, GINS2, MTFR2, TACC1, CENPQ, CNTN3, RUMY2, WDR62, CRY2, PLA2G1B, CCDC13, RABL2B, LIMD1, CYSLTR1, WDR53, KIFC1, NDUFS6, RAC3, TRIP13, SCGB3A2, CPSF4, PBK, INCENP, PLEKHG6, ZNF280A, SELENOI, HOXA1, PDRG1, DSN1, SYCE2, VIPR1, NFIX, SEMA5A, EDNRB, FOLR2, TLR2, HNMT, PCCA, MGLL, SERPINE1, AGBL1, TUFT1, MTX1, CENPL, PLK1, MND1, TSPAN1, ATP1A1, SPC24, CENPK, KIF11, SLPI, RANBP1, PFN2, PAK1IP1, MYOCD, CYBRD1, ERCC6L, ZBTB47, P2RY12, ACADL, DUSP1, PLD4, MS4A2, DIRAS3, FASTKD4, HJURP, EFNB1, SCN7A, ANGPT1, LTA4H, NSD2, ARHGAP11A, FOXD3, ZNF214, LIG3, PSMC3IP, NDUFAF1, FOXA2, TLE4, KIF18A, PDLIM2, EPHB6, ADAMTSL3, C9orf152, SLC25A10, CCDC69, CKAP2, SEPTIN3, SGO1, RDM1, COLEC12, SH3RF2, ADGRB3, SORCS2, TAF6, PCLAF, YKT6, TIMELESS, ZNF385B, ROBO4, KLF9, QPRT, CCDC137, HSPB8, FMO2, ZCCHC24, FOXF2, SUN3, CABYR, DNAH7, TBX4, SKP2, IGIP, DENND6B, BRCA2, GPR37L1, TSPAN8, TMPO, LMNB2, HPDL, BRIP1, RFTN1, AURKB, PAFAH1B3, SNURF, NUP155, RILPL2, C1orf87, THOC1, LSG1, RAD51AP1, PRELID3A, LDHC, RILP, SLC18A2, SFTPA1, BLM, SLC5A12, THG1L, DUSP9, MTHFD2, BORA, MMS22L, PAICS, CYB5D2, SPTLC3, ITIH5, UNG, CHORDC1, C12orf56, JADE2, FXYD1, YEATS2, TNFSF13, IGF2BP3, MAGEE2, PIP5K1B, EPHX2, PIMREG, JAML, HMCN1, MASP1, TTYH1, CYB5A, CD1E, GJC2, KCND3, MSTO1, RRM2B, STARD8, NRTN, PSRC1, MID1IP1, KLRB1, SCARA5, C6, MAP6, PLXNA2, SECISBP2L, CTSE, KCNA5, TUBA1C, HSD17B4, MAST2, RAD54B, HCN4, MT1H, ARC, PTGFR, DLC1, SUV39H2, SOX7, ACTL6A, EIF2AK1, CCNB1, ARRDC3, CCL14, TRPV6, PRG4, RERG, SYNE1, FCGRT, PGR, CDH20, BMX, RS1, STEAP3, KLF2, FAM111B, EFCC1, CCDC141, SFTPD, APOM, UST, MRPL12, NEGR1, EFCAB6, DSCC1, SCNN1G, MYH11, CACNA2D2, SACK1D, CEP57L1, RAI2, FANCG, NUSAP1, ACRV1, C8orf34, CDCA8, CST5, IFRD1, IVD, GNG7, CLSPN, CFD, CTSH, CLDN18, GFRA1, ARHGAP44, ATAD5, KIF22, NCAPD2, KIF2C, TYMS, HP, MEST, C3, C4BPA, WIF1, FGF21, SCTR, SOHLH1, PCNA, TCF21, NSUN2, ADRB2, CDKN3, SCN4B, TSLP, F8, CELSR3, ST6GALNAC4, DRD1, CALU, CD59, ZBTB16, FANCD2, SELENOP, NDC1, CMSS1, VSTM4, FOXF1, USP35, FAM167A, CA3, NEIL3, DMBT1, ENG, TIE1, PDE4C, FIGNL1, OGN, DNAH14, MYCT1, TBC1D7, FBLN7, IL33, RMDN2, PTCD1, ANKFN1, CD34, NDNF, TMEM237, PEG3, MAGEA6, PRR19, HPR, SOCS2, JAM2, DPP6, TPPP3, CREBRF, PLA2G4F, ATAD3A, TFRC, CHAF1B, PMP22, TARS1, SLC8A3, SELENBP1, BTNL9, GJB1, CNR1, HR, TOP2A, NME5, STAC, ALYREF, CD44, AURKA, MAD2L1, ELANE, DDX39A, PCDHGB7, EMP2, NWD1, MYO19, POLQ, OTUD7A, POLE2, TBX2, MCM8, DNAAF5, SPINDOC, CEP85, FAM107A, SMARCA2, ADCY2, FANCB, PIK3R1, MASTL, TRMT9B, RNASE1, FAM171A2, F11, PPAT, CD74, SNRPA1, PTPRD, SRL, GPR19, ABLIM3, PSMD12, TOPBP1, NADK2, PREX2, FGFBP2, ALG8, CIP2A, DLGAP5, ACADSB, CIMIP1, SEC61A2, CCDC138, RPA3, ODAM, MAST1, KIF20B, INMT, SKA3, ALDH2, CALCRL, ITIH3, PLCXD3, CEP55, SPATA18, TACC3, FAM13C, SPRY4, TPSAB1, HPGD, ADAM17, TMPRSS9, RBPMS, CFI, CDK4, GPA33, STMN1, ELN, FBXO15, INSYN1, PACSIN1, GINS1, HHIP, TONSL, SPEM2, TNXB, MTBP, PNMA2, SASS6, RASGRP4, CLK4, BRCA1, MYBL2, LANCL3, NSG1, KCNG3, PIF1, THRB, ARHGEF15, CD300LG, CLEC9A, ESAM, WNK3, RIPOR2, DUOXA2, CAD, INKA1, CDH24, CDCA3, CKAP2L, XRCC2, GPM6B, TLR5, HMGB2, BUB1B, E2F7, C1QTNF7, RNFT2, WDR45B, MCC, INTS8, NPC2, SPN, SEPTIN4, SLC14A1, VWA5A, SNTN, PCDH1, CFAP58, DNMT3A, TIGD3, CEACAM8, RNASEH2A, LDB2, FHL1, HMGA1, ETV1, NRGN, LGR6, H3C2, NUDT1, TPSB2, P2RY14, PCDH20, SLC25A13, ASF1B, CENPU, ECSCR, CDC45, FCER2, CARD16, ERBB4, CKS1B, EDA2R, CCHCR1, GPIHBP1, ERN2, HCN3, CLEC14A, FBXO43, PFDN4, SIGLEC6, KIF4A, EMCN, ARTN, ARHGAP24, GANC, GREM1, SMAD6, RFC2, CDT1, EXO1, DUS4L, MED10, TCF4, ITGA8, TUBG1, CLXN, DONSON, LRRC18, CFAP221, PAXIP1, RGCC, H2AC17, GPC2, NATD1, NOSTRIN, EME1, E2F2, ZNF695, TOMM40L, POLE, CCDC170, NCAPH, ZBTB4, CSAG1, C7, MEGF11, NEMP1, CCNDBP1, LIN28B, VWF, CTSV, EIF4E3, GAPT, GDF10, TPT1, TPX2, KNTC1, ARHGAP6, PARPBP, CLIC3, RNF180, FAM110D, PLA2G10, PDIA4, ST6GALNAC6, ZBTB7C, FLI1, NASP, ZNF366, FANCA, RGS22, ZWINT, GBX2, RBM28, AP5Z1, ITPR1, SPARCL1, CENPM, RHBG, TEF, MAST4, CDH18, DNMT1, GPER1, CDC7, CCT5, TROAP, DEPDC1, SCGB1A1, GPR137C, ACOX2, ARID3A, KLHL31, SLIT2, IGF2BP1, FOXO1, FHL5, SEMA6D, ABCC6, KCNK17, CTSG, MYO5C, FCHO2, PSPH, ZFP36, SIAE, FEN1, GYPE, CD1B, PLPPR4, ANGPTL5, MAP6D1, MACROD2, ABCA10, C10orf95, FAAP24, GPSM2, CD1A, MMRN1, SLC24A4, CD1C, TXNIP, C17orf58, DKK2, CHEK2, LRRK2, CDCA5, BYSL, AQP4, HSD17B11, NEXMIF, TDRKH, MCM10, CASP12, XPC, KNL1, RFC3, GHR, XPO5, MYBL1, COX4I2, LTF, PALD1, SHE, WASF1, SGCA, PCSK9, UHRF1, PKMYT1, KIF15, DUOX2, RHOBTB2, PTCHD4, ADAMTS20, DNMT3B, CENPI, CCDC167, TMEM37, CSE1L, THBD, VEGFD, CCNE2, FBXO45, CHRM1, DDX55, LARGE1, TMEM132C, SATB1, ABCA6, LMO2, MRPL36, IRX1, DIAPH3, CNGB3, CCNP, ZGRF1, CCDC152, MCM7, CENPA

Column: DataSheet_3.xlsx-feature_cox_filter-feature; DataSheet_3.xlsx-feature_cox_filter-features
Caption: ( Figure 4A ). Their corresponding LASSO coefficients are displayed in Figure 4 ( **Supplementary Table S3**)  Click here for additional data file
Genes (84): NAPSA, CHEK1, KIF14, ANLN, DLGAP5, H2AZ1, WDHD1, TMT1A, KIF18A, ERCC6L, SNX30, ECT2, FKBP4, BTG2, IGF2BP1, PLK1, CENPU, SGO1, KIF4B, RUMY1, ABCA3, PCLAF, GMPS, PRC1, CCNB1, KIF4A, RUMY2, CCNB2, CBX7, CD302, ST6GALNAC6, HJURP, NEK2, KIF20A, B3GALT2, SKA3, HLF, CDKN3, TYMS, RRM2, TPX2, SLC34A2, ASPM, HMMR, H2AX, FOXM1, DPYSL2, RCBTB2, OIP5, NDC80, SPDL1, SHCBP1, CYP4B1, KIF11, DTL, E2F7, DEPDC1, SFTPB, TESMIN, KPNA2, KIF23, CDCA2, EXO1, PBK, CCT6A, HMGA1, SGO2, CDC25C, CKAP2L, KNL1, CTSV, NEIL3, SPC25, CACNA2D2, FANCI, CDCA5, MAD2L1, DEPDC1B, CD40LG, IVD, CDK1, GNG7, ARHGAP11A, CCNA2

Column: DataSheet_3.xlsx-feature_chose-feature
Caption: ( Figure 4A ). Their corresponding LASSO coefficients are displayed in Figure 4 ( **Supplementary Table S3**)  Click here for additional data file
Genes (10): CD40LG, IGF2BP1, FKBP4, GNG7, IVD, CCT6A, H2AZ1, RCBTB2, B3GALT2, SLC34A2
